Paper: PMC11029991
Source: Rummagene, which extracts columns of genes from supplementary tables. Genes are given as human symbols even where the study used another organism, and not in the table's order.

Column: medi-103-e37828-s002.xls-Table_S2-Tag
Genes (1092): FOSL2 PARD3 TENM2 APOL3 PITHD1 MYL2 RIMKLA WASF3 RIPOR1 MRPL50 GSPT1 REPS2 SLC25A30 LSP1 CYP4F12 KCNH6 RGS20 RTP4 COA6 FAM168A ZNF92 MIGA1 MEX3D FAH NHS POLR1F TBX6 PNPT1 TGS1 FANCL TMEM198 OR56A1 C1orf87 PDLIM7 SOX6 ERVFRD-1 TLR7 BTLA TNR KANK2 IRAG1 KRT7 UPP2 KLK5 OR12D3 G0S2 FKBP11 GLUL SORBS3 EGF SNCA GPHRB SLC13A5 KLF8 KLHDC7A FBXL13 ANTXRL RPF2 POU2F3 PCYT1B MKRN1 IL23A NHSL2 KRT23 FBXO7 CGREF1 HLX FFAR1 GIMAP7 FOXO4 TP53INP2 SLC25A39 ZER1 CABP5 GBP1 STAP1 QTGAL HLTF TMC3 APLN GORAB OR4C15 KATNAL1 DEFB107A GABARAPL1 MUC1 TMPRSS12 GREM2 MPP1 KRTDAP SLC30A8 RNF121 AMN HSPE1 EGLN1 MC2R BTG3 IFT80 FRMPD4 SRSF10 TUBA3C SSX3 PCDHGB2 IQCF6 ZNF280A LONRF3 ERF SLC5A1 SESN3 AGPAT5 RCBTB1 IGFBP1 IGF2BP2 KCNK7 CMTM5 GMNN PLK3 RYR2 S100A16 ESF1 MCEE AMELY S100A5 HEY2 ADGRG3 GRK1 TSKU DPM2 PPM1F ISL2 MXI1 NEIL3 BEND2 CAMKK1 KCNJ13 DERL3 ATP6V1G2 SPMAP2 SCGB1C1 SAYSD1 ZDHHC23 PLET1 TAF1A PI4K2B PTAFR ARHGEF40 SLC4A1 NECAB2 SAMD14 TXNDC5 COL7A1 SCGB3A2 CCDC144A GPR27 SLC19A1 SESTD1 TAAR2 PHOSPHO1 NEB GCNT1 PRR5 NOX1 SLC11A1 MAP2K3 C5orf63 GLRX5 LAP3 FKBP7 SLC45A4 KLK6 MBNL3 TMEM88 ZNF750 GLT1D1 CRIPTO PRDX5 UGT1A6 CDC7 DPCD SLC2A12 SFTPD HOXD1 HID1 FUBP1 TREML1 OR56A4 IQCB1 BATF CBY2 LARP1B PTPN20 KNG1 NKX1-2 SLC22A24 P2RX3 PAPLN GRM3 NPBWR1 IGLL5 NICN1 CAVIN2 FXYD1 LCN1 DEFB103B MRGPRX1 AMPD2 ZNF185 SOST HNRNPA0 ABHD2 GGT5 GNL3 CLDN19 IFNA4 CCNJL ACTN3 INAVA RTN2 PICALM IKBIP SCG5 LRG1 WNT5B TLR6 LIG1 ABCC6 EFNA1 M1AP CLDND1 RTL5 PDCD5 RCVRN OLFM1 YJEFN3 DUSP1 SULT2A1 SLC4A3 TMEM238 HNRNPH1 ELF3 TRPM8 NT5DC4 SLC43A2 IL17C SERPINA9 FLCN C1QB USP6NL MAP1A GABRQ KIF3C PRC1 RPRM BEGAIN OR7A17 NOP16 PSME2 CEP290 UBE2T ADIPOQ KLHL31 LRRC8C ORM2 C1orf210 CFAP61 SEMA3G HSF5 CFAP157 KRTAP5-5 OR7C2 KRT76 LHFPL7 NLGN4X IRF2BPL LMTK1 BLOC1S2 TMEM100 GLYATL2 PFKFB3 HBS1L CENPI NR2F6 USP18 CHST11 BSPH1 COL9A1 SAMD13 ATXN7 ALG10B ARHGAP33 PRSS27 MPIG6B GRIN2A ANKDD1B DPRX SFTPC KRT36 KRTAP10-12 ACTN1 DMRTA1 LYVE1 CSRNP1 HSD17B6 PIANP MALRD1 THEM5 LIPH TNS1 FCHO2 PLCH1 HDAC5 SLC6A13 CSN1S1 SLC6A8 PHOSPHO2 LITAF PHC2 IP6K3 CTXN1 NIBAN1 SLC1A5 CCDC71L TLE3 AMPH CLDN6 PPP1R3F KIF19 ORM1 CDA BEST1 C1QTNF1 DCAF13 OR5P2 SLC22A16 MBP JUND LRRN4CL FAM181A TEAD2 CHML CLTRN FAM151A TRAF3IP3 NR1I3 ZNF843 CSF2RB MANF PSG5 TAL1 TSPAN5 TLR1 OR8H3 ESPN TMEM63B MUC19 ASPH OTX1 CLPS WRAP53 RDM1 OR10A2 C19orf33 DIP2C CYP2B6 IL17A FDX1 NBEAL2 SERPINB2 MDH1 CXCL6 CCDC18 PCP4 HAL CNP ANK1 NPL NIFK FAM184A NKX2-3 CD3D VSTM4 IGSF3 PIGN TMEM35A RIBC2 ITGA2B LDLR MANEA RBPMS2 IGSF21 FCGR2A LRRC75A MFAP3L CAPN9 PCDHGB4 SCGB3A1 SCFD1 ZC3H12D SRXN1 MATN1 CXCL8 CBX3 CIT IGHMBP2 RBMS3 ADGRF4 SSTR2 KAZN FBXL19 TTC21A ROPN1L PRICKLE1 MMP25 LIN7A CCDC146 EPB42 ANKLE1 MOV10 TGM2 RCN3 SEC61G RBM47 CTDSPL SLC25A37 DRD5 BTG2 PTPN14 PPL LRRCC1 APOBEC2 PHF7 MSH2 DUX4 DNTT ENKUR EPHB1 CLDN22 GALM PDIA4 LIN9 OR10C1 FOXN1 NLRP9 ACAT1 REG3A CST9 KRTAP3-2 SLC25A4 DLL4 SYNGR4 ALPL ZDBF2 NHERF4 TGFA SNX2 SUCLA2 LDB3 NLRP6 NFE2 ENGASE LDOC1 TUBG1 MME TIMM10 TCL1A TNNT2 ERN1 FAM221B HGD QRFP AK1 MGAM GPR171 OR4A15 IMPA2 FAM186A TVP23A FCRL1 ZNF705B PCDH12 ASTE1 ACP3 MAGEH1 LY6G6F DYRK3 NOTCH1 DOCK5 SPAG8 CFAP92 KRT1 YBX2 FBXL7 KLHL35 CPD ZNF175 MMP9 SLC45A2 SFN FKBP2 RARA SBDS GNAT2 CYP51A1 TMEM184B SLC4A8 KATNBL1 CLU CYP4F2 CDC34 SYN1 PAFAH1B2 OSM CLEC4C OR7D4 NPC1L1 LRRC8B GALNT14 DHRS13 MOXD1 PGLYRP3 ITGB3 RAB42 OR51D1 AVIL SRBD1 CLEC2L MMP24 ABCG5 KLF7 CLMN SLC22A10 TMC1 KLHDC7B DGAT2 SPSB2 WARS1 UQCC6 MYL11 NLRP5 DCAF12L2 DOK4 CNKSR1 GLDN FGF23 KCNIP1 CIROZ RTKN2 FBXO9 VWCE CEBPB CDX4 H4C7 PAGE2 FRAT1 SCUBE3 LRRC31 NAT8 TEX44 INKA2 RTP2 CREB5 PLXNC1 ISLR2 KLC3 GUK1 SLCO5A1 VPREB3 OR52I2 TSPEAR TSSK6 TMCC2 ODAD4 SELP PDC THBD SEC14L5 ADGRE3 CNTNAP3 XBP1 MBL2 AADACL3 KLHL14 GMPR BTN1A1 DBI POR BEND7 ADAT2 BCL2L1 CENPQ F5 PREX2 KCNK9 BDP1 ZNF704 GRXCR1 CNTNAP3B MRC2 OR2L3 SLFN14 MEIS3 HBQ1 IL1R1 TUBA8 MPV17L MRPL19 MAP7 C21orf58 FAXDC2 ARAP3 PCNX2 CLPSL1 RTN3 TPM1 NRGN MAGEA9 SCN3A CNGA4 CEBPD CHN1 WDHD1 ALOX12 AR DOK5 LFNG MFAP2 IRAK1 ST3GAL4 MELTF NAXE DDX60 MSRB3 ASAP2 EN1 AGO2 DCAF12 CXCL17 OR2W1 PRG3 CHI3L1 RILP SPTB CES5A HPX RNF10 TRIM58 BTBD16 ATOSB RHD OAZ2 LRP3 PRR19 SPTA1 BIRC3 C4B FOXD4L5 MAGEL2 OR4X2 SLC2A3 RBBP8 DLGAP1 SPP1 CDHR4 LHB CLEC18B BMP8A POLL WDFY3 PRDM11 CCDC187 ANKRD34A HOXC6 SLC14A1 MKRN2OS GM2A DHX9 FNDC9 RTL8B CCDC78 SLC8A1 DUSP4 PIRT SYCN IGFBP2 IRS2 SFRP2 PPP4R1 KCNA2 VIL1 DEFB1 RHOV ORMDL3 PERM1 SPARC CXCL12 HSFX1 HMX2 CR2 ACOX1 ZC2HC1B MAFF EGR1 WDR45 DSEL GRHL1 OR1A1 TBL1Y ADH1A KRR1 AOC2 STAG3 CBR1 GRINA ACER1 LRRC19 SPRR2G PTBP2 UFL1 RAB7B BHLHA15 FERD3L KIAA0319 DNAJB2 APOBEC3H CFAP91 ZFP2 DEFB123 C11orf21 GPM6B TSLIG3A GNA12 PDK2 PTN CDH12 NTMT2 NEO1 ABCG8 AMTN SAMD5 MAML3 KLHL13 CR1 HIP1 SPRY4 POPDC1 MRPL39 REC8 BCL6 NCAPG PTGS2 PLPPR2 ADRA1B CASS4 NT5C3B C19orf44 TRAF5 CSN2 CXCL1 OR2M2 PHC3 HSPD1 DTX1 KRTAP23-1 IGF2R NAT10 TRIB1 PUM3 XK GGACT CA4 CLEC18C RPGRIP1 RLIG1 RGMB FAM90A7 THOC3 BAG1 VMO1 RASA4 CACNA1A CACNA1S BSG HRH1 TMEM123 SLC15A4 FAM24B SLC5A11 XIRP1 KHDRBS2 HMBOX1 BSX MMP1 UBA7 FKBP1B CRIP1 LRRIQ3 NUDT16 C1orf226 CRYBA4 PLA2G2A HHIP NEUROG3 OR1D5 NACAD ZNF90 SIM1 NATD1 LYNX1 CCDC51 SORL1 GUCY1A1 GABRP GAB2 NPFFR2 PHKA1 SDC3 PROK2 TNXB TCP11L2 C10orf62 WNT9B SCN4A PLD1 MAPRE3 MYO7B A2ML1 TMCC3 CYP26C1 ASCC2 FOXB2 BICDL2 IHH NFIC OR3A3 MS4A12 GRAMD1C CALCR MMD2 TUBA3D RAB3D CRLF1 GLYATL1 ARHGAP44 ABCC3 ITGB1BP1 EMP2 RP1L1 ANKRD33 OR2Y1 TSNAXIP1 RSPH14 RHBDL1 R3HDM4 RPS6KL1 EPB41 ANPEP SHISA2 PCDHGC4 CD207 FOXO3 ZNF112 RBM11 AP2A1 B4GALT5 PCDHB4 ZNF385D NAPEPLD TIGD5 PRDX4 ZNF711 DOK6 XKR3 DMTN SH2D1A CRYBG2 EGR3 SDS PINK1 GP1BB BCL2A1 PAGE2B SMYD4 ALDH8A1 EREG PCSK6 TTC7B POTEG ARNT2 SLC5A7 TPP2 OR4C46 RAB3IL1 ACADL MED24 XPO6 AFAP1L1 GRID2 HEY1 E2F2 MCOLN1 SCUBE2 MAJIN NYX IL1R2 FOS PCDH18 MBOAT2 LY6E LOC107984890 CUL5 KCNQ4 NDNF DUSP15 SOCS3 IDO2 SIRPB1 MPL NR0B2 CCDC54 PPP1R15A GK3 TSPAN15 C16orf82 ARHGEF37 C10orf88 TREM1 BPIFB2 SP140L BASP1 RAD50 MBNL2 EVPLL OR2W3 TTLL12 PADI4 GPR179 CTRB2 GPR137C GOLT1B WWC1 ZNF695 DAGLA FGF21 TMX1 NCOA7 SSTR4 SLC7A5 NECAB3 OR13H1 UBTD1 ESR2 ZNF567 SHCBP1L MYL9 ETAA1 CRYGN JUNB PRSS3 ANKRD9 CFAP69 MATCAP1 HIPK3 YEATS4 SIRPA C5AR1 ARHGEF12 NHLH2 ACP5 LUC7L3 ERP29 OR2M7 ACTR6 PECAM1 KERA STON2 ARMC3 TRAPPC13 NOP58 PITPNC1 POT1 SQLE SLC12A3 A1CF TM4SF1 FGFBP3 PSMA3 GUCD1 GLOD5 CCT2 LINC02210-CRHR1 RTP1 PHETA1 IQSEC3 GATA1 C16orf96 COX17 BOLA2 B3GLCT JCHAIN RANBP1 IFT25 RALGAPA2 GPR158 SNRPA1 STUM WNT7B GCH1 PPA1 CEACAM4 DES ELOVL7 CYP19A1 CIART TNFRSF10C RTRAF BMAL2 ZUP1 PCDHGB1 MAF1 TMEM121B ABRACL PTGES2 ECM1 CARM1 RBP4 SELENBP1 FAM53C CCR8 CMTR2 KLF1 OSBP2 ITSN1 TSHZ3 SMC6 GALNT5 SSB GNRHR NEURL3 RPS27L OR10J5 XPNPEP3 SRSF2 MRPL42 SYNDIG1 BCL6B DCAF4L2 SLITRK1 DYNLT2 TFDP3 DNAJC10 FURIN MT1E CXCL5 TLE6 SMCO3 AQP10 PLAC8 GTPBP8 ARHGDIG SWAP70 ADCK1 SLC38A1 ABHD5 FKBP8 HYAL3 TCF7L2 ZRANB2 SLC38A3 COL19A1 FASTKD3 HLA-DOB COX6C GNAQ HLA-DRA RBM38 RRP15 CYP2C9 CD2AP OR2AP1 RCCD1 SLC25A25 KCNE2 CDH26 SEC11C GNA11 MZB1 LEO1 DHRS1 TESPA1 MRPL32 TTC39A LRFN2

Column: medi-103-e37828-s005.xls-Table_S5-144_common_elements_in_DEGs_Model_and_GeneCards
Genes (144): DNAJB2 TMC1 LYVE1 SLC6A8 SCN4A TLR7 SLC45A2 MBNL2 PHOSPHO1 SERPINB2 SIM1 MSH2 IGF2R CEP290 TNR CLU SORL1 TNNT2 ABHD5 GP1BB FAH ABCG5 CRLF1 BEST1 GNAQ PADI4 F5 NICN1 ALPL SCN3A FOS EGF LITAF DES ACER1 KRT7 GLUL UBE2T EPB41 BASP1 CXCL8 DRD5 MBNL3 DUX4 ANK1 SLC25A4 SLC19A1 SHISA2 SYN1 THBD KCNQ4 COL9A1 WDFY3 CRYBA4 NPC1L1 SNCA MGAM ABCC3 PECAM1 ITSN1 OSM ABCC6 CBR1 ATXN7 IHH FRMPD4 MAGEL2 MMP1 CR1 ESR2 RPGRIP1 LRG1 PCNX2 SOST CXCL5 NRGN PTGES2 MUC1 FURIN MAP1A IRF2BPL MBP BCL2L1 GCH1 GRIN2A PNPT1 RNF10 ATP6V1G2 PIRT PCDHGC4 PROK2 PTGS2 KCNA2 MBL2 MCOLN1 TPM1 SLC2A3 CACNA1S LDB3 IGFBP1 APLN PCP4 TMEM238 HSD17B6 AR SSTR4 HSPD1 NOTCH1 FCGR2A HBS1L PICALM SH2D1A FOXO3 IL17A IFNA4 TSHZ3 S100A5 TLR6 TUBA8 BCL6 TLR1 ACOX1 MME FLCN ITGB3 SELP TGM2 TREM1 WDR45 FOXN1 OR4A15 GPHRB CNP PPP1R3F TUBG1 SUCLA2 BDP1 SLC12A3 UGT1A6 GABARAPL1 HNRNPH1 FBXO7 TGFA CLDN6

Column: medi-103-e37828-s006.xls-Table_S6-name
Genes (122): THBD PTGES2 MUC1 SUCLA2 MBNL2 MAGEL2 SLC45A2 NRGN SLC6A8 MBL2 F5 PADI4 RPGRIP1 FOXN1 PNPT1 SCN4A UBE2T DES SYN1 SERPINB2 BCL6 ATP6V1G2 SLC12A3 TGM2 TMC1 FBXO7 KCNQ4 IFNA4 OSM TPM1 CEP290 TNR ALPL AR SSTR4 TLR1 CLU SHISA2 SNCA APLN MSH2 CBR1 MMP1 TGFA GNAQ ACOX1 NPC1L1 PHOSPHO1 FOS LITAF ESR2 MBNL3 IGFBP1 TUBG1 IHH MBP ABCC3 NOTCH1 BEST1 SH2D1A SCN3A UGT1A6 FCGR2A FURIN CXCL8 ANK1 GRIN2A HSPD1 PICALM TREM1 PROK2 PECAM1 LDB3 WDR45 RNF10 GCH1 ACER1 CRLF1 GP1BB CNP PTGS2 ITSN1 FOXO3 MAP1A GLUL MME FLCN HNRNPH1 DRD5 BASP1 ITGB3 TLR7 KCNA2 SLC25A4 PCP4 SLC19A1 EGF TNNT2 CACNA1S BCL2L1 KRT7 FAH ABHD5 TLR6 MCOLN1 LYVE1 SELP WDFY3 DNAJB2 CR1 SOST COL9A1 SORL1 GABARAPL1 MGAM HSD17B6 CXCL5 ABCG5 EPB41 ABCC6 IGF2R IL17A
